Source: Rummagene, which extracts columns of genes from supplementary tables. Genes are given as human symbols even where the study used another organism, and not in the table's order.

Genes (6): IL10 CCL11 CCL17 CCL26 IL6 IL2
Column: 12931_2017_662_MOESM1_ESM.docx-0-Unnamed_1
Caption: This study includes two independent NIH-funded cohorts: COPDGene (ClinicalTrials.gov Identifier: NCT02445**1**)  Range of Cytokines and Chemokines for MSD assay. Table S2. Regression Models and Covariates for each Phenotype. Table S3. Biomarkers associated with age. Table S4. Biomarkers associated with female gender. Table S5. Biomarkers associated with BMI. Table S6. Biomarkers associated with current smoking. Table S7. Biomarkers associated with FEV1/FVC. Table S8. Amount of variance explained by biomarker and clinical covariate alone and in combination. Table S9. Biomarkers associated with decline in FEV1 (ml/yr) for all subjects. Table S10. Biomarkers associated with decline in FEV1 (ml/yr) by COPD or no COPD in COPDGene subjects. Figure S1. Subtyping of subjects based on airflow obstruction (FEV1/FVC) and emphysema severity (LAA% < −950 HU). The vertical line represents the cutoff for COPD (post-bronchodilator FEV1/FVC < 0.7). The horizontal line represents the cutoff for emphysema (LAA > 5%). Subjects with chronic bronchitis are shown by red cross and those without a blue circle. The upper panel shows those included in analysis and the lower panels show the whole cohort for COPDGene (left) and SPIROMICS (right). Figure S2. Histograms of chemokines and cytokines in COPDGene and SPIROMICS (log10 transformed). Units are pg/ml. Figure S3. Pearson correlations between cytokines/chemokines and cell counts in COPDGene and SPIROMICS. Red squares are positive correlation coefficients and blue negative correlation coefficients with P < 0.05. Cell counts were obtained by automated complete blood cell counts. The shading of each cell represents the correlation coefficient as indicated in the legend. Figure S4. Combined Manhattan plots for all 9 biomarker-genotype associations in non-Hispanic White subjects from the COPDGene cohort \. The redline represents genome wide significance level adjusted for multiple testing (P < 10−9). Results for all 9 biomarkers are superimposed on the graph. Only one SNP was significantly associated with a biomarker (rs9302690 in CCL17; P = 10−11). (DOCX 11977 kb)

Genes (6): IL10 CCL17 IL2 CCL26 CXCL8 IL6
Column: 12931_2017_662_MOESM1_ESM.docx-2-Table_S3_Biomarkers_associated_with_age; 12931_2017_662_MOESM1_ESM.docx-3-Table_S4_Biomarkers_associated_with_female_gender; 12931_2017_662_MOESM1_ESM.docx-4-Table_S5_Biomarkers_associated_with_BMI; 12931_2017_662_MOESM1_ESM.docx-5-Table_S6_Biomarkers_associated_with_current_smoking; 12931_2017_Article_662.nxml--Unnamed_0

Paper: PMC5655820
